Paper: PMC10687210
Source: Rummagene, which extracts columns of genes from supplementary tables. Genes are given as human symbols even where the study used another organism, and not in the table's order.

Column: Table_1.xlsx-TableS3-Unnamed_2
Caption: MSM, or RAI were extracted from all available information including results description, figures, and **supplementary tables**  Click here for additional data file
Genes (10): BCL2 CXCL6 FOS IL10 IL17A IL22 IRS1 MUC1 NR1H4 PLIN2
